Paper: PMC4551554
Gene lists read by software from the paper's tables and supplementary files (Rummagene). Names were converted to human gene symbols, whatever the organism studied; row order is not kept.

Column: 204_2015_1573_MOESM3_ESM.xlsx-HDACi_consensus_UP-sheet2-Symbol
Caption: Supplementary material 3 (XLSX 342 kb)
Genes (391): CLDN7, HAPLN1, CEBPB, ETNK1, BMP4, HACD1, LRRN3, IDH3A, SCG3, PAX7, BAMBI, ATP8B1, TNFRSF11B, SCN4B, PODXL, ETS1, PDGFC, BMP5, RGS5, DEPDC7, COLEC12, ANKRD1, ASS1, PDLIM1, LIFR, BHLHE40, IL20RB, NANOG, FAM43A, TWIST1, SLC7A5, CDON, SLC16A1, MIA, TMEM64, COL5A3, TFAP2A, CHODL, RASEF, OLFM3, ADAMTS15, PDE4DIP, PKDCC, RBPMS2, MYOF, SEC24D, RHOB, BAG2, RAB3C, F2RL1, NGFR, CALCA, ROR1, PRSS12, TFAP2C, VAMP8, SLC18B1, PRSS8, EPB41L3, DEPTOR, ZIC3, HNMT, BRI3BP, AJAP1, ALX1, HEY2, TMEM144, MYCN, POU5F1B, PLOD2, MAGI2, TRIM14, RELN, FOXC1, EBF1, COBL, PLA2G7, LRRC17, BNC2, CORO2A, LPAR6, SNAI2, CXXC5, IGFBP7, RIMS1, ANKH, GNG11, RHOBTB3, SMARCA2, PPP1R3B, KRT18, ITGA9, EDNRB, EDNRA, CDK6, CNTN1, TDRP, PGM1, DCC, SLCO4C1, COL6A3, GABRB3, FGD5, CASP8, NPTX2, FZD10, IQGAP1, FOXD3, RND3, TPD52L1, LHFPL6, CDH1, ERVH48-1, NEFL, PDIA5, CRABP2, MUC15, GATA2, KIAA0040, TES, KRT8, ELK3, DACT1, CD24, NPFFR2, SFMBT2, ICAM3, VASH2, EFNA1, NOG, MAP1LC3C, OLFML3, SEZ6, GABRB2, HERC5, PRNP, HK1, KITLG, KANK4, MBOAT1, ZFP42, SLC7A11, LAMA4, MUC4, PRKCH, COL1A2, EZR, MSX2, PDE3A, PLAT, PIPOX, SEMA3E, FAM13C, MYLIP, POLR3G, SPP1, LACC1, INSC, KIT, GADD45B, PFKP, PPP1R3D, TSPO, SCML1, TRIM9, GRHL3, LYN, RABGAP1L, ESRP2, C3orf52, GPD1L, FOXO1, OSBPL10, SLC2A3, MICB, CXCL5, ACSM3, SKAP2, ATP23, SULT1C2, ARID5B, JCAD, RNF144B, SLITRK6, C12orf56, LHX8, NRP1, EPCAM, TOX, SLC16A4, SCNN1A, EOGT, OPCML, PAX3, SERPINB9, SCRG1, HPDL, SOX8, NMNAT2, SH3KBP1, IRX1, CCDC69, MACC1, SOX10, PRRG1, ZNF165, CXCL12, MSX1, SPINK2, NPY, MBNL3, ZNF600, CGNL1, VGLL3, BMP2, CLDN23, FLT1, CEP85L, GJA3, ZHX2, TNFRSF12A, COMTD1, IFI16, CYP1B1, SP140L, RAB20, BMP7, THRB, RAB31, MEF2C, PITX2, FAM162B, SNAP25, LYZL6, DUSP5, GAD1, CD9, NAV3, PCDH8, STEAP1, CEBPD, CR1L, HAS2, PDYN, SLC1A3, L1TD1, PHLDA2, DCAF4, SAT1, NMI, MAN1A1, PPIC, S100A10, STRA6, ITGA8, MID1IP1, PLSCR1, ALKAL2, CLDN6, NABP1, TACC1, STMN2, CLIC6, ABAT, FERMT1, ZYG11A, ALCAM, GATA3, NPR3, APELA, ITIH5, TACSTD2, ERBB3, ANGPT1, S100A11, NKD1, AMER2, STC1, SLC43A1, ALDH1A3, DSC2, SP5, CNMD, TRNP1, VGLL1, BMPER, GNAS, ZNF750, SEMA3C, PHLDA1, GALNT3, WNT4, RBP1, TAC1, HSPA4L, STAT6, UGT8, NQO1, TRIM6, RUNX1T1, ELF3, CACNA2D1, CXCL14, IRX3, PLAU, C8orf34, KLF5, LNX1, IRX2, PDGFRA, GAP43, SLC39A8, PDPN, C11orf96, S100A6, ARRB1, BAZ1A, RAB11FIP4, BCL11A, RASL12, RARRES2, LAMP2, PLA2G4A, KCTD12, TFAP2B, COL21A1, CHRM3, CHST15, RPS24, IGF2, EDN1, CCM2L, PPARGC1B, MEOX1, NME8, CPNE4, NRP2, PKM, SCGB3A2, FOXH1, CPXM2, PRKCB, CDH3, LGALS3, CNRIP1, BEX5, RIPK4, CDC50B, CRIP1, HLA-DMA, SLIT2, GREM1, USP28, RASSF3, LACTB, ANXA2, LAYN, WFDC2, TRPS1, LMF1, ESRP1, MCOLN3, L1CAM, ARHGAP18, NEFM, ADAMTS17, CTHRC1, PLA2G2A, CDH18, PCDH7, FGFBP3, TARS1, SELENOP, GLS, SPHK1, TNIK, NANS, PCDH10, PDGFA, TFPI2, LZTS1, MCC, PPM1K, RNF43, DNER, PRKCA, CPE, DPPA5, SRPX, CDH9, RNF150

Column: 204_2015_1573_MOESM3_ESM.xlsx-HDACi_consensus_DOWN-sheet_3-Symbol
Caption: Supplementary material 3 (XLSX 342 kb)
Genes (173): PLXNC1, RAX, ZNF93, NELL2, LRRC3B, PCM1, CAPN6, FZD3, NKAIN3, PURG, RPL31, LRIG1, PTCH1, SFRP2, KAT7, ITGB5, CCDC136, NLGN1, USP49, ADGRL3, CTNND2, MAP6, FJX1, SPRY1, CCKBR, ZFP14, F2RL2, KIF13A, SYT11, SLC16A14, DENND1A, KCNJ13, LCTL, LMO3, C1orf53, NF1, C2orf68, YPEL2, SOCS3, EGF, PPP1R9A, ANOS1, RBM24, STK32A, PDE10A, NSD2, ABCA5, WNT5B, LMAN1, ELP4, ZNF385B, LRRC8B, RASA2, ZNF436, SP8, SHISAL1, FZD2, MACROD2, LRP2, FBN1, SMAD2, SMOC1, GKAP1, GLCCI1, ST6GALNAC5, SCUBE2, MAB21L2, NIN, RGMA, NFATC4, IL1RAPL1, DAZL, SOX11, SLC6A8, MYLK, DENND1B, EFNA5, C9orf72, CXCR4, PTPRN2, NCALD, SNX25, RYR3, NAV1, GRM3, FBLN7, PTPN5, FGF9, H2BC12, LHX2, ADA, PRDM16, EPHA4, ERAP1, ASTN1, ZNF503, MFNG, GLIS3, ZC3H12C, MFAP3L, FRZB, FZD5, DLK1, KCNK10, FHOD3, GPC6, HESX1, GPC3, KAT2B, SOX3, SOX2, PAX6, MACROH2A1, RAB33A, CNKSR2, TLE4, ARNT2, C14orf39, POU3F1, PAMR1, NPY2R, FEZF2, ZNF521, IL17RD, CA4, TBC1D30, RTN1, ME3, KIZ, DENND2A, NRIP3, PROK2, SLC9B2, CDH2, HES5, RASSF10, LRRC55, CUL3, EPHB2, CADM4, PTX3, BCL2L11, CCDC177, TOX3, S1PR3, FGF8, TMEM178A, COLGALT2, SALL3, SIX3, CFAP91, ZBTB16, SFRP1, PCDHB14, RSPO2, C6orf141, LIX1, DLL1, TMEM74, CCNT2, ZNF385D, NRG1, HS3ST3B1, CCNG2, CDH8, MAK, PRSS23, TMEM88, NR2F2, PRUNE2, KCND2, ARX, ARHGAP5

Column: 204_2015_1573_MOESM3_ESM.xlsx-HDACi_consensus_TFBS_UP-sheet_6-TF
Caption: Supplementary material 3 (XLSX 342 kb)
Genes (63): TEAD1, FOXA1, FEV, NFE2L2, REL, NFATC2, CEBPA, ZNF354C, ELK4, FOXF2, SPI1, HINFP, YY1, CTCF, TBP, IRF2, ELF5, ZEB1, REST, NR3C1, HNF4A, HNF1A, NHLH1, HOXA5, NR4A2, RUNX1, SRY, RELA, SOX9, FOXI1, SPIB, JUN, INSM1, ESR2, PPARG, EBF1, FOXO3, MAX, USF1, GABPA, FOXD1, SP1, TP53, NFYA, PLAG1, TBXT, NFIL3, NFKB1, ELK1, HLF, SRF, IRF1, HNF1B, CREB1, ARID3A, STAT1, PBX1, E2F1, ESR1, NR2F1, MEF2A, RREB1, NKX3-1
